Source: Rummagene, which extracts columns of genes from supplementary tables. Genes are given as human symbols even where the study used another organism, and not in the table's order.

Genes (9): AQP3, CHST1, MPPED2, NELL1, RGS10, RIPPLY3, S100P, SYTL2, ZNF185
Column: main.nxml-Table_1-gene

Genes (1435): ABAT, ABCA5, ABCC11, ABCC2, ABCC4, ABCC8, ABCG5, ABHD8, ABLIM2, ACAA2, ACACA, ACAP1, ACAP3, ACBD7, ACOT11, ACOT7, ACOX2, ACP3, ACSL3, ACSS1, ACVR2B, ACYP1, ADAM22, ADAM9, ADAMTS14, ADAMTS17, ADAMTSL2, ADARB1, ADCY1, ADCY5, ADCYAP1, ADH1A, ADH1C, AGPAT1, AGPAT4, AGR2, AGT, AGTRAP, AGXT, AHNAK, AHSG, AK5, AK7, AKR7A3, ALAS2, ALB, ALDH1A1, ALDH1A3, ALDH3B2, ALDH8A1, ALDOB, ALDOC, ALOX15B, AMBP, AMD1, AMH, AMIGO2, AMPH, ANKRD22, ANKRD65, ANO9, ANTXR2, ANXA1, ANXA3, AOC1, AOX1, APBB1, APBB1IP, APCDD1, APCS, APLP1, APOA1, APOA2, APOA5, APOB, APOC2, APOC3, APOC4, APOH, APOM, APP, APRT, AQP3, AR, ARAP2, ARHGAP11A, ARHGAP11B, ARHGAP18, ARHGAP27, ARHGAP33, ARHGAP9, ARHGEF19, ARHGEF2, ARHGEF38, ARHGEF40, ARHGEF9, ARID5B, ARL4C, ARL6IP5, ARNT2, ASAP3, ASCL1, ASGR1, ASIC2, ASNS, ASPM, ATCAY, ATF5, ATOH7, ATP11A, ATP11B, ATP1A3, ATP1B1, ATP2A3, ATP6V1B1, ATP6V1G2, ATP8A2, ATXN7L2, AURKA, AURKB, B3GALT5, B9D2, BAALC, BAAT, BACE1, BAIAP3, BAMBI, BARD1, BBX, BCAS1, BCL2, BCL9L, BEND4, BEND5, BEX1, BEX2, BFSP1, BHLHA15, BIRC3, BIRC5, BLVRB, BMP5, BMP8B, BMPR1B, BPIFB2, BPIFB6, BRINP1, BRME1, BRSK1, BSN, BSPRY, BTBD3, BUB1, BUB1B, C14orf132, C19orf33, C19orf47, C19orf81, C1QTNF6, C1orf116, C1orf162, C1orf21, C1orf226, C21orf58, C2CD4A, C2CD4C, C2orf81, C3, C4BPA, C6, C6orf141, C8B, C8G, C9, C9orf40, CA11, CA8, CA9, CAB39L, CABP7, CACFD1, CACNA1A, CACNA1E, CACNA2D2, CADM1, CADM2, CALB2, CALCB, CALML3, CAMK1D, CAMK2N2, CAMKK2, CAND2, CARD16, CASP1, CBFA2T2, CBR3, CC2D1A, CCDC14, CCDC150, CCDC154, CCDC160, CCDC24, CCDC28B, CCDC33, CCDC69, CCDC88A, CCHCR1, CCL5, CCNA2, CCNB1, CCND1, CCND2, CCNF, CCNP, CD177, CD37, CD3D, CD52, CD99L2, CDC14A, CDC20, CDC25B, CDC25C, CDC45, CDC50B, CDCA2, CDCA4, CDCA7L, CDCA8, CDH2, CDH22, CDHR1, CDHR2, CDK1, CDK14, CDK18, CDK5R1, CDKAL1, CDKN2C, CDKN2D, CDKN3, CDT1, CEACAM5, CEACAM6, CEBPA, CEL, CELF3, CELSR2, CENPA, CENPF, CENPM, CENPO, CENPV, CENPW, CEP152, CEP192, CEP55, CEP57L1, CEP85, CES1, CES3, CFAP144, CFB, CFHR2, CFHR3, CFHR5, CFI, CHD7, CHEK1, CHGA, CHGB, CHL1, CHN1, CHPT1, CHRM1, CHRM4, CHRNB2, CHST1, CHST11, CHSY1, CIMIP2C, CIROZ, CIT, CKS2, CLDN8, CLDN9, CLEC4E, CLEC7A, CLIP4, CNKSR3, CNTNAP2, CNTNAP5, COL21A1, COL22A1, COLEC10, COLEC12, COQ10A, COTL1, COXFA4L2, COXFA4L3, CP, CPA3, CPE, CPLX2, CPLX3, CPN2, CPNE4, CPT1C, CRABP1, CRACDL, CREB3L1, CREB3L4, CRIP1, CRISPLD1, CRMP1, CRP, CRTC1, CSF2RA, CSF2RB, CSRNP1, CST7, CTHRC1, CTNNA2, CTPS1, CTSH, CTSV, CTXN1, CUEDC1, CWH43, CXXC4, CYBB, CYBRD1, CYLD, CYP1B1, CYP27A1, CYP2A6, CYP2C8, CYP2C9, CYP2E1, CYP3A4, CYP4X1, CYP8B1, CYSLTR1, DAB2, DACH2, DAPK3, DAPL1, DAPP1, DBH, DBN1, DCAF12L2, DCAF15, DCAF6, DCDC2, DDC, DDX11, DDX25, DDX39A, DEFA3, DEFB1, DEPDC1, DES, DIPK1B, DIRAS2, DLGAP4, DLGAP5, DLK1, DLK2, DLL1, DLL3, DLX1, DMKN, DMPK, DMXL1, DNAJC12, DNAJC6, DNALI1, DNASE2B, DNER, DNM1, DNMT1, DOCK8, DOK6, DONSON, DOP1A, DOT1L, DPY19L2, DPYSL2, DPYSL3, DPYSL5, DRC5, DRD2, DSC2, DSCAM, DTL, DTNA, DUSP10, DUSP26, DUSP4, DUSP6, DYNC1I1, DYNC2I2, E2F1, E2F2, E2F7, EAF2, EAPP, ECT2, EFNA1, EIF4EBP1, ELANE, ELAVL4, ELF3, ELL2, ELOVL2, ELOVL4, EMB, EMC3, ENC1, ENDOD1, ENO2, EPB41L4B, EPDR1, EPHA6, EPHA7, EPHB2, EPHB4, EPHB6, EPOR, EPS8L1, ERBB2, ERG, ERGIC1, ESPN, ESRRG, ETV1, ETV4, ETV5, EVA1A, EXO1, EXTL3, EZH2, F10, F13B, F2, F7, F9, FABP1, FABP5, FABP6, FAM110B, FAM111B, FAM13A, FAM149A, FAM161A, FAM163B, FAM222A, FAM24B, FAM3B, FANCE, FANCL, FASN, FBLL1, FBLN7, FBXO43, FCER1A, FCGR2A, FCN1, FCN2, FECH, FEN1, FGA, FGB, FGF14, FGF17, FGFRL1, FGG, FGL2, FGR, FKBP5, FMN2, FMO3, FMOD, FN1, FNDC5, FOLH1, FOLR3, FOSL2, FOXA1, FOXA2, FOXA3, FOXD1, FOXD3, FOXM1, FOXO6, FOXP4, FREM1, FRY, FSD1, FSD1L, FST, FSTL1, FUZ, FXYD3, FYB1, FYN, FZD1, FZD8, GAB2, GABRA3, GAD1, GADD45A, GADD45G, GALNT12, GALNT13, GALNT17, GAS2L3, GASK1B, GATA1, GATA2, GATM, GBE1, GBP5, GC, GCAT, GCC2, GCGR, GCH1, GCK, GDAP1, GFRA4, GGH, GGT7, GIPR, GJA1, GLI3, GLIPR2, GLS2, GMFG, GNG4, GNLY, GOLGA4, GOLGA7B, GPC3, GPC4, GPC6, GPR132, GPR137C, GPR148, GPR153, GPR160, GPR173, GPR183, GPRC5C, GPX2, GRAMD2A, GRAP2, GRB7, GRHL2, GRIK3, GRIK5, GRM4, GRM8, GRP, GSTA2, GTPBP2, GUCY1A1, GUCY1A2, GUSB, GYPC, GZMA, H2AJ, H2AX, H2AZ2, H4C8, HABP2, HAMP, HAO1, HAUS5, HBA1, HBA2, HBB, HBD, HCAR2, HCN3, HDAC11, HEMGN, HERPUD1, HES6, HFE, HGFAC, HJURP, HLA-DOB, HLA-DQA1, HLA-DQB1, HLA-DRA, HLA-DRB1, HLA-DRB5, HLF, HMGB2, HMGB3, HMGCS2, HMGN2, HMGN3, HMMR, HMSD, HMX3, HOMER2, HOXA9, HOXB13, HOXB3, HOXB6, HOXB8, HOXD10, HOXD11, HOXD13, HOXD3, HOXD4, HOXD8, HP, HPGD, HPR, HPX, HRG, HRH3, HS3ST1, HSD11B1, HSD11B1L, HSD17B13, HSD17B2, HSD17B3, HSF2, HSPB9, HUNK, ID2, ID4, IDH1, IFI16, IFT57, IGFBP1, IGFBP2, IGFBP5, IGSF6, IL17D, IL17RB, IL1R1, INA, INCENP, INHBE, INPP5D, INPPL1, INSM1, INSR, IQGAP2, IQGAP3, IQSEC2, IRX2, ISYNA1, ITGA3, ITGB3BP, ITGB5, ITIH1, ITIH2, ITIH3, ITIH4, ITK, ITM2A, ITPR3, IVNS1ABP, JAK3, JAKMIP2, JAM3, KBTBD11, KCNB2, KCNC1, KCNG1, KCNH2, KCNH6, KCNH8, KCNK16, KCNK17, KCNK9, KCNMB2, KCTD14, KCTD15, KCTD17, KHDC1, KHK, KIF11, KIF19, KIF1A, KIF1C, KIF20A, KIF23, KIF24, KIF26A, KIF2C, KIF4A, KIF5A, KIFC1, KIFC3, KIT, KL, KLC3, KLF12, KLF15, KLF9, KLHDC8A, KLHL14, KLHL2, KLHL41, KLK12, KLK2, KLK3, KLK4, KLKB1, KNG1, KNTC1, KPNA2, LAPTM4B, LATS2, LBP, LCN12, LCN15, LCP1, LCP2, LFNG, LGALS3, LGALS3BP, LGI2, LGSN, LHX2, LMNB1, LMNB2, LMO2, LMO3, LPAR1, LPAR3, LPIN1, LPP, LRFN4, LRP2, LRP4, LRRC10B, LRRC20, LRRC26, LRRC61, LRRK1, LSP1, LTB, LXN, LYN, LYPD1, LYPD5, LYZ, MAD2L1, MAD2L2, MAGEA1, MAGEA12, MAGEA2, MAGEA3, MAGEA6, MAGEE1, MAL, MANEAL, MAOA, MAOB, MAP1B, MAP3K10, MAP3K9, MAP6, MAPK13, MAPKAPK3, MAPRE2, MARK1, MASP2, MAST1, MAST2, MAT1A, MBD3, MBIP, MBL2, MBOAT1, MCCC2, MCM2, MCM3, MCM4, MCM7, MCOLN3, MDC1, MEST, METTL2B, MFAP2, MFSD2A, MGAT5, MGAT5B, MICA, MICAL1, MIX23, MLLT11, MLPH, MLXIP, MLXIPL, MMP2, MMP25, MNDA, MNX1, MPC2, MPEG1, MPHOSPH9, MPPED2, MRAP2, MRPL34, MS4A1, MS4A8, MSMB, MST1R, MSX2, MT1F, MTFR2, MTSS1, MUC6, MUTYH, MYBL1, MYBL2, MYBPC1, MYC, MYCL, MYLK2, MYO19, MYO1F, MYO1G, MYO7A, MYT1, MYT1L, MZB1, NAALADL2, NAB1, NABP1, NAMPT, NAP1L2, NASP, NAV2, NCAM1, NCAPG, NCAPG2, NCAPH2, NCOA4, NDC80, NEBL, NEDD4L, NEK2, NELL1, NEURL1B, NFAM1, NFATC1, NFE2, NFIX, NHS, NHSL3, NICOL1, NKAIN1, NKAIN2, NKX2-1, NKX2-2, NKX3-1, NME4, NNAT, NNT, NOTCH2, NOTUM, NPHP4, NPM2, NPPA, NPTX1, NPTX2, NPTXR, NR0B1, NR0B2, NR1D1, NR2F1, NR6A1, NRCAM, NRIP1, NRM, NRSN1, NT5DC2, NTHL1, NUAK1, NUAK2, NUDT11, NUDT4, NUDT8, NUF2, NUP62CL, NUPR1, NUSAP1, OAS2, OBSL1, OCIAD2, ODAD3, OGDHL, OMD, ONECUT2, OPHN1, ORC1, OSBPL3, OVOL2, P2RX5, PABPC1L, PABPC1L2B, PACSIN3, PADI4, PAFAH1B3, PAM, PAX5, PAX9, PCK1, PCK2, PCNA, PCP4, PCSK1, PCSK1N, PCSK2, PDCD4, PDE9A, PDK4, PDLIM1, PDLIM5, PDZD4, PEG10, PELI2, PEMT, PER3, PERP, PFKP, PGAP1, PGAP4, PGBD5, PGPEP1, PHF19, PIEZO1, PIF1, PIGT, PIPOX, PKP1, PLA2G12B, PLA2G2A, PLA2G7, PLCD4, PLEK, PLEKHB1, PLEKHG5, PLEKHH2, PLEKHN1, PLEKHS1, PLG, PLK4, PLP2, PLTP, PLXDC2, PLXNA2, PLXNB1, PLXNB3, PMEPA1, PNCK, PNMA6A, POLD1, POLD3, POLR2I, POMC, POPDC1, POTEM, POU4F1, PPBP, PPEF1, PPFIA3, PPM1E, PPP1R1B, PPP3CA, PPP5C, PRAC1, PRAC2, PRAP1, PRC1, PREP, PRKCD, PRODH, PROM1, PROX1, PRR16, PRRX2, PRSS23, PRSS8, PSCA, PSD, PSRC1, PSTPIP1, PSTPIP2, PTGDS, PTGER2, PTGER4, PTGS2, PTN, PTP4A3, PTPN3, PTPRC, PTPRJ, PTPRN2, PTTG1, PYCR1, PYHIN1, QPCT, RAB11B, RAB15, RAB18, RAB27B, RAB3B, RAB3D, RAB3IL1, RAC2, RACGAP1, RADIL, RALYL, RAP2B, RAPGEF5, RASD1, RASGEF1B, RASGRP2, RASSF2, RASSF3, RASSF6, RBBP8, RBM38, RBM47, RBP1, RBP4, RDH11, RET, REXO2, RFC4, RFX2, RGL3, RGS10, RGS12, RGS16, RGS2, RGS3, RGS7, RHEBL1, RHOBTB3, RHOD, RHOU, RHPN2, RIC3, RILPL2, RIMBP2, RIMKLA, RIMS2, RIPK4, RIPPLY3, RNASEH2A, RNF135, RNF144B, RNF149, RNF182, RNF183, RNF43, ROBO1, ROR2, RORB, RPL39L, RPRM, RPS6KL1, RRP9, RTBDN, RTL5, RTN2, RTN4R, RUFY4, RUMY2, RUNX1T1, RXRA, S100A10, S100A11, S100A12, S100A4, S100A6, S100A8, S100A9, S100P, SAA4, SACK1D, SACK1E, SAMD1, SAMD9L, SAPCD2, SARS2, SBK1, SCAMP5, SCARA3, SCG2, SCG3, SCGB2A1, SCGN, SCHIP1, SCIN, SCML2, SCN1B, SCN3A, SCN8A, SCNN1A, SDK1, SDK2, SEC11C, SEC24A, SECTM1, SELENBP1, SELL, SEMA6C, SEMA6D, SERGEF, SERHL2, SERINC5, SERPINA10, SERPINA11, SERPINA5, SERPINB11, SERPINC1, SERPINF2, SERPING1, SEZ6, SEZ6L, SEZ6L2, SF3A2, SFTPA2, SGCB, SGCE, SGMS1, SGSM1, SH2D1A, SH2D3A, SH3BGRL, SH3GL2, SHC3, SHISA2, SHISA9, SHOX2, SHROOM1, SIDT1, SIGLEC14, SIRAL2, SIX2, SKA2, SLC12A2, SLC12A8, SLC16A12, SLC17A4, SLC17A9, SLC18A1, SLC18A3, SLC1A5, SLC22A1, SLC22A7, SLC25A37, SLC26A9, SLC27A2, SLC2A10, SLC2A3, SLC35A3, SLC35D3, SLC35F2, SLC35G2, SLC36A4, SLC38A1, SLC38A3, SLC39A6, SLC44A4, SLC44A5, SLC45A3, SLC4A1, SLC4A11, SLC4A4, SLC5A8, SLC6A1, SLC6A20, SLC6A8, SLC7A8, SLC9A2, SLC9A9, SLCO3A1, SLITRK6, SMAD9, SMC4, SMIM1, SMOC1, SMPD3, SMYD2, SMYD3, SNAP25, SNCA, SNPH, SNX20, SOCS2, SOX11, SOX13, SOX2, SOX21, SOX4, SPAG4, SPAG5, SPATA13, SPATA20, SPC24, SPDEF, SPIRE2, SPON2, SPPL2B, SPRED2, SPRY2, SPSB4, SPTBN4, SPTSSB, SQOR, SRD5A1, SRGN, SRMS, SRRM3, SRXN1, SS18L1, SSX2IP, ST18, ST8SIA6, STAG3, STARD3NL, STARD9, STEAP1, STEAP2, STEAP3, STEAP4, STK17B, STK33, STMN1, STMN2, STMN3, STMND1, STON1, STRIP2, STX1A, STXBP1, SUCLG2, SULT4A1, SV2B, SYCE2, SYCE3, SYK, SYN2, SYNGR3, SYT1, SYT11, SYT13, SYTL2, TACC3, TACSTD2, TAF4B, TAGLN3, TAOK3, TAS2R38, TAT, TBC1D8B, TBCB, TBL1Y, TBX3, TBXT, TC2N, TCEA3, TCEAL5, TCERG1L, TCF19, TCIM, TCTA, TDRP, TEAD1, TEAD2, TEAD3, TECR, TEDC2, TENM3, TENT4A, TENT5A, TENT5C, TEX101, TEX30, TF, TFAP2C, TFCP2L1, TFF3, THOC1, TIAM1, TIMELESS, TIPE1, TM4SF5, TM6SF2, TMBIM1, TMC5, TMC6, TMCC3, TMEFF1, TMEFF2, TMEM119, TMEM135, TMEM150C, TMEM169, TMEM176A, TMEM176B, TMEM178B, TMEM181, TMEM198, TMEM210, TMEM255B, TMEM39B, TMEM44, TMEM61, TMEM63C, TMEM71, TMEM87A, TMPRSS2, TNFRSF25, TNFSF10, TOB1, TONSL, TOP2A, TOX, TOX3, TP53I3, TP53INP1, TP73, TPBG, TPBGL, TPD52L1, TPH1, TPM4, TPPP, TPPP3, TPX2, TREML1, TRIB2, TRIM2, TRIM22, TRIM46, TRIM5, TRIM55, TROAP, TRPM4, TRPV6, TSC22D3, TSHZ2, TSLIG3C, TSPAN1, TSPAN12, TSPAN7, TSPO, TTK, TTR, TUBA1A, TUBB2A, TUBB2B, TUBB3, TUT7, TYMS, TYRP1, UBE2C, UBE2E2, UBE2QL1, UBE2S, UBE2T, UCHL1, UCN3, UCP2, UGDH, UGT2B4, UHRF1, UNC13A, UNC5CL, UQCC2, USP11, USP2, USP27X, USP43, USP54, VAV2, VCAM1, VDAC1, VGF, VIPR1, VMP1, VWA7, WAS, WASF1, WDHD1, WDR62, WDR76, WFDC2, WIPI1, WNK4, WNT5B, WNT9A, WSCD1, XCL1, XDH, XKR7, XPO6, YAP1, YBX3, ZACN, ZBTB7B, ZC3H12A, ZDHHC13, ZFHX2, ZFP36L2, ZG16B, ZIC2, ZNF165, ZNF185, ZNF300, ZNF358, ZNF367, ZNF511, ZNF552, ZNF577, ZNF697, ZNF711, ZNF853, ZWINT
Column: mmc1.xlsx-deg-ID; mmc2.xlsx-feature_svm-FeatureName

Paper: PMC11908612
